Paper: PMC7836456
Gene lists read by software from the paper's tables and supplementary files (Rummagene). Names were converted to human gene symbols, whatever the organism studied; row order is not kept.

Column: 13059_2021_2266_MOESM2_ESM.xlsx-Table_S2-Gene; 13059_2021_2266_MOESM2_ESM.xlsx-Table_S4-Gene
Caption: that had a lethal effect in more than 90% of cell lines in DepMap [**2**]  Additional file 2: Table S1. Transcript specific RNA-Seq (using the Salomon algorithm) in 4 gastric cancer cell lines. Table S2. Spacer sequences of sgRNAs used in pooled library. Table S3. Gastric cancer specific altered and un-altered transcripts. Table S4. Results from CRISPRi screen. Data was generated using the MAGeCK algorithm. Table S5. Phospho-proteomic mass spectrometry in YCC3 cells following CRISPRi mediated suppression of CIT expression. Table S6. RNA-Seq in YCC3 cells following CRISPRi mediated suppression of CIT expression. Table S7. Primers used in this study for qPCR and generation of sgRNAs
Genes (866): AAK1, ABHD11, ABHD8, ABL2, ABR, ACACB, ACLY, ACOT7, ACOT9, ACOX3, ACSS2, ACSS3, ACTA2, ACVR1, ADAM33, ADAMTSL5, ADAP1, ADCY3, ADCY7, ADGRE3, ADGRG1, ADGRV1, AFAP1L2, AGAP3, AGMO, AGO1, AGPAT3, AKAP13, AKAP7, ALDOA, ALG1, ANK2, ANK3, ANKMY1, ANKRD13D, ANKRD28, ANKRD54, ANO1, ANO7, ANPEP, ANXA4, AOPEP, AP2A1, APBB3, APC, ARAP1, ARCN1, ARHGAP24, ARHGAP32, ARHGAP35, ARHGAP4, ARHGAP45, ARHGAP6, ARHGEF10L, ARHGEF17, ARHGEF28, ARHGEF3, ARHGEF37, ARHGEF39, ARMCX4, ARPC1B, ARPC5L, ARVCF, ASTN2, ATL1, ATOSB, ATOX1, ATP13A4, ATP5F1A, ATP6V1C2, ATP8B4, ATP9B, ATXN7, AUTS2, BANK1, BCAR3, BCAS3, BCAT1, BCL9, BCOR, BRF1, BRSK2, BSCL2, BTBD3, C12orf56, C12orf60, C12orf75, C14orf93, C19orf12, C1orf21, C1orf54, C2orf81, CACNB2, CACNB3, CALD1, CAMTA2, CAPG, CARD8, CBX5, CC2D2A, CCDC106, CCDC12, CCDC149, CCDC3, CCL28, CCND1, CCNE1, CCT3, CCT4, CCT7, CCT8, CD19, CD86, CDC14B, CDC25B, CDC25C, CDC42SE1, CDC42SE2, CDC5L, CDHR2, CDHR3, CDK14, CDK2AP1, CDKL1, CDKN2A, CDKN2C, CDX2, CDYL, CENPA, CEP112, CEP164, CEP85L, CFAP20DC, CHMP2A, CHN1, CHN2, CHRM3, CHRNB4, CIRBP, CIT, CIZ1, CLASP2, CLCN3, CLDN12, CLDN3, CLDN4, CLTC, CMIP, COL4A2, COPS7B, COPZ1, CPNE5, CPS1, CPVL, CRACD, CREBZF, CREM, CRISPLD2, CRYM, CSGALNACT1, CSNK1E, CTNNB1, CYRIB, DAB2IP, DAGLB, DCAKD, DDAH1, DDX11, DDX51, DEAF1, DENND1C, DENND2A, DGKD, DGKG, DGKH, DGKQ, DGKZ, DGLUCY, DIDO1, DIP2C, DISP1, DIXDC1, DLG3, DMD, DNAAF5, DNAJC4, DNAJC6, DNASE1L1, DNM1, DNMBP, DNMT3A, DOC2A, DOCK10, DOCK4, DOCK9, DOK1, DOK4, DPY19L1, DPYSL2, DPYSL3, DST, DTNA, DYM, DYNC1H1, EBF1, EDEM2, EEF2, EFHD1, EFNA3, EFNA5, EFTUD2, EGFLAM, EGLN3, EHD1, EIF3A, EIF3D, EIF3G, EIF3H, EIF4A3, EIF4E3, EIPR1, EMG1, EMILIN2, EML3, ENTPD5, EPCAM, EPS8, EPS8L2, ERCC1, ERG, ERGIC1, ESRRG, ETV4, ETV7, EVI5, EXOC7, EZH2, FADS2, FAM110A, FAM117A, FAM149A, FAM53C, FBF1, FBRSL1, FBXL12, FBXL13, FBXO31, FER1L6, FEZF1, FGD3, FGD4, FGF13, FGF14, FGFRL1, FHOD3, FJX1, FNDC3A, FNTB, FOXL1, FOXP1, FREM2, FRMD4B, FRY, FTSJ3, FUZ, FYB1, FYN, FYTTD1, GATA4, GATM, GCA, GDAP1, GIGYF1, GJB7, GLI3, GLIS3, GLYATL1, GNAS, GPC2, GPR137, GPR143, GPR158, GPR176, GPR68, GPRASP3, GRAMD1B, GRAMD2A, GRB10, GRB14, GRB2, GRIN1, GRIN2D, GRK6, GSN, GSTO2, HAUS7, HDAC9, HDGF, HDLBP, HEATR1, HELZ2, HEXB, HEYL, HINT1, HIVEP1, HM13, HMGB1, HMGB3, HNF4A, HNRNPU, HOMER2, HOXA3, HOXA9, HOXB3, HOXB6, HOXB7, HOXB8, HOXC4, HOXC6, HOXD3, HRH1, HSP90AA1, HSPD1, IARS2, IDH3A, IFI16, IFT140, IFT172, IGF2, IGF2BP3, IKZF3, IL1B, IMP3, INPP4B, INPP5B, INTS12, INTS9, IST1, ITGAE, ITGAM, ITGB1, ITGB4, ITGB5, JAK3, JRK, JSRP1, KANK1, KANSL3, KCNAB2, KCNAB3, KCNIP3, KCNJ16, KCNK10, KHNYN, KIF22, KLHL21, KLHL23, KLHL7, KMT5A, KPNB1, LAMA3, LAMB2, LARP1, LCP1, LDLRAD4, LEPR, LGR6, LIAT1, LIFR, LIMA1, LIMD1, LIMK1, LIN28B, LITAF, LMF1, LMO3, LMO7, LMTK3, LOXL3, LRP11, LRP3, LRRC14, LRRC27, LRRC49, LRRC71, LRRFIP1, LSAMP, LSM4, LSP1, LTBP1, LTBP3, LTBR, LUC7L3, LUZP1, LYST, LZTS3, MACF1, MAMLD1, MAP1A, MAP1B, MAP1LC3A, MAP2K6, MAP3K12, MAP3K6, MAP4K5, MARK4, MATCAP2, MATN2, MATR3, MCF2L, MCMBP, MCTP1, MED12L, MEI1, MELTF, MEST, MET, METTL8, MFSD1, MGA, MIB2, MICAL2, MIER1, MISP, MITF, MLF2, MOK, MRC2, MTA3, MTHFD1, MTRR, MTTP, MUC12, MUC3A, MVB12A, MX2, MYC, MYH14, MYO15B, MYO18A, MYO1D, MYO7A, MYOM3, NAA38, NAPA, NAV1, NAV2, NBN, NCOA4, NCOA7, NDUFV3, NEDD4L, NELFA, NEMP1, NET1, NEXN, NF1, NHSL1, NHSL3, NICOL1, NKIRAS1, NMD3, NME1-NME2, NMT1, NOL3, NOS2, NPAT, NPTX2, NQO2, NR4A1, NR5A2, NRG4, NSMF, NT5C3A, NTMT1, NUB1, NUCLEOLIN, NUMA1, NUP93, OBSL1, ONECUT2, OSBPL10, OSBPL1A, OTUB1, OXR1, PACSIN3, PAK1, PALLD, PALM2AKAP2, PARP10, PARP16, PCED1B, PCLAF, PCNA, PDE10A, PDE1C, PDE4B, PDE4C, PDE6D, PDLIM2, PEAR1, PFKFB3, PFKM, PGP, PHB1, PHLDB1, PHLDB2, PIK3AP1, PIK3C2G, PITX2, PKD1, PKHD1L1, PKMYT1, PLCB1, PLCB4, PLCXD2, PLD1, PLEC, PLEKHA4, PLEKHA7, PLEKHG5, PLPP3, PMEL, PNKD, PNPLA6, PNPLA8, POC5, POLR1C, POLR2A, POLR2D, POLR2I, PPFIA3, PPFIBP2, PPHLN1, PPIL2, PPP1R12B, PPP1R16A, PPP1R1C, PPP2R5B, PPP2R5C, PRCC, PRCP, PRKACB, PRKAR1B, PRKG1, PRKRIP1, PROX1, PRPF18, PRPF19, PRPSAP1, PRR5, PRRX2, PSCA, PSD3, PSMA1, PSMA2, PSMA3, PSMB2, PSMC4, PSMD1, PSMD11, PSMD6, PSMD7, PSTK, PTGDS, PTK2B, PTPA, PTPN18, PTPN6, PTPRD, PTPRR, PTPRU, PXN, RAB27B, RAB30, RAB3D, RABEP2, RAD54B, RAN, RAP1GAP2, RAPGEF1, RAPGEF5, RAPGEFL1, RARA, RASA3, RASAL2, RASGEF1B, RBCK1, RBFOX2, RBM47, RCAN1, RCC1, RERG, RETREG1, RFC4, RFLNA, RFX1, RFX2, RGMA, RGS12, RGS5, RHBDF1, RHOBTB1, RIMS2, RIPOR1, RIPOR2, RIPPLY3, RNF128, RNF167, RNF215, RNF220, RNF38, RNF40, RPA1, RPA2, RPL10, RPL10A, RPL11, RPL12, RPL13, RPL13A, RPL14, RPL18, RPL18A, RPL19, RPL23, RPL26, RPL27, RPL27A, RPL31, RPL32, RPL34, RPL35A, RPL36, RPL37, RPL37A, RPL4, RPL5, RPL6, RPL7, RPL7A, RPL8, RPLP0, RPLP2, RPN2, RPS11, RPS13, RPS14, RPS15A, RPS24, RPS26, RPS27A, RPS3A, RPS7, RPTOR, RRM1, RTN4, RUBCN, RUFY1, RUFY3, RUNX1, S100A13, SACS, SASH1, SATB2, SBNO2, SBSPON, SCARB1, SCARF2, SCNM1, SDAD1, SEC23A, SEMA6C, SERF2, SESN1, SF3A2, SF3B3, SF3B4, SF3B5, SFMBT1, SGK1, SGK3, SGO2, SH2B1, SH3BP2, SH3D19, SH3PXD2A, SHBG, SIL1, SIPA1L2, SIX1, SKAP2, SLC12A9, SLC25A42, SLC35D4, SLC35F2, SLC39A4, SLC3A2, SLC41A2, SLC45A3, SLC60A1, SLC7A8, SLC8B1, SLCO1B3, SLIT3, SLMAP, SLU7, SMAD4, SMG6, SMIM20, SMOX, SMTN, SNAP47, SNED1, SNRNP200, SNRNP70, SNRPD2, SNU13, SNX8, SOD2, SORBS2, SORBS3, SP140L, SPAG9, SPATA13, SPATS2L, SPESP1, SPG7, SPIDR, SPIRE2, SPON2, SPSB3, SRBD1, SRI, SRSF5, SS18L2, STAP2, STARD10, STARD13, STAT6, STIM1, STK3, STK31, STON2, STRIP1, STX1A, SULF2, SUMF1, SUN2, SUPT5H, SYN2, SYNE1, SYT1, TACC1, TAF1, TBC1D1, TBC1D4, TBC1D5, TCAF1, TCF12, TCF24, TCF3, TCF4, TCHP, TEAD1, TECR, TFAP2A, TFDP2, TGFBR3, THAP4, THBS3, TJP2, TJP3, TLE2, TLR1, TM4SF20, TMC5, TMCC1, TMCO1, TMEM161A, TMEM64, TMPRSS3, TNS1, TNS3, TOP1MT, TP53BP1, TPD52, TPM4, TPRA1, TRABD2A, TRAPPC9, TRIO, TRMT44, TRPM2, TRPV3, TSC22D3, TSEN2, TSEN54, TSPAN9, TTC38, TTC39A, TUBA1C, TUBGCP3, TUT1, TXNRD1, TYMS, U2AF2, UACA, UBA1, UBC, UBE2E1, UBXN2A, UNC45A, UNKL, UQCC6, URGCP, USF1, USP39, USP45, VCP, VEPH1, VNN1, VPS45, VPS51, VPS72, VSIG10, WBP1L, WDR24, WDR5, WDR82, WIZ, XRCC1, XRCC4, YJU2B, YY1, ZBED8L, ZBTB20, ZBTB38, ZBTB7C, ZDHHC14, ZFHX3, ZFP64, ZFTA, ZIC2, ZNF148, ZNF213, ZNF329, ZNF385B, ZNF395, ZNF48, ZNF512B, ZNF514, ZNF529, ZNF532, ZNF565, ZNF580, ZNF581, ZNF584, ZNF587B, ZNF703, ZNF783, ZNF790, ZNF821, ZSCAN30, ZSWIM4, ZSWIM5

Column: 13059_2021_2266_MOESM2_ESM.xlsx-Table_S3-Gene_Name
Genes (788): AAK1, ABHD8, ABL2, ABR, ACACA, ACACB, ACLY, ACOT7, ACOT9, ACOX3, ACSS2, ACSS3, ACTA2, ACVR1, ADAM33, ADAMTSL5, ADAP1, ADCY3, ADCY7, ADGRE3, ADGRG1, ADGRV1, AFAP1L2, AGAP3, AGMO, AGO1, AGPAT3, AKAP13, AKAP7, ALDOA, ALG1, ANK2, ANK3, ANKMY1, ANKRD13D, ANKRD28, ANKRD54, ANO1, ANO7, ANPEP, ANXA4, AOPEP, AP2A1, APBB3, APC, ARAP1, ARHGAP23, ARHGAP24, ARHGAP27, ARHGAP32, ARHGAP35, ARHGAP4, ARHGAP45, ARHGAP6, ARHGEF10, ARHGEF10L, ARHGEF17, ARHGEF28, ARHGEF3, ARHGEF37, ARHGEF39, ARMCX4, ARPC1B, ARPC5L, ARVCF, ASTN2, ATL1, ATOSB, ATOX1, ATP13A4, ATP5F1A, ATP6V1C2, ATP8B4, ATP9B, ATXN7, AUTS2, BANK1, BCAR3, BCAS3, BCAT1, BCL9, BCOR, BRF1, BRSK2, BSCL2, BTBD3, C12orf56, C12orf60, C12orf75, C14orf93, C19orf12, C1orf21, C1orf54, C2, C2orf81, CACNB2, CACNB3, CALD1, CAMTA2, CAPG, CARD8, CBS, CBX5, CC2D2A, CCDC106, CCDC12, CCDC149, CCDC3, CCL28, CCNE1, CD19, CD86, CDC14B, CDC25B, CDC25C, CDC42SE1, CDC42SE2, CDHR2, CDHR3, CDK14, CDK2AP1, CDKL1, CDKN2A, CDKN2C, CDYL, CENPA, CEP112, CEP164, CEP85L, CFAP20DC, CHN1, CHN2, CHRM3, CHRNB4, CIRBP, CIT, CIZ1, CLASP2, CLCN3, CLDN12, CLK2, CMIP, COL4A2, COPS7B, COPZ1, CPNE5, CPS1, CPVL, CRACD, CREBZF, CREM, CRISPLD2, CRYM, CSGALNACT1, CSNK1E, CYRIB, DAB2IP, DAGLB, DCAKD, DDAH1, DDX11, DEAF1, DENND1C, DENND2A, DGKD, DGKG, DGKH, DGKQ, DGKZ, DGLUCY, DIDO1, DIP2C, DISP1, DIXDC1, DLG3, DMD, DNAAF5, DNAJC4, DNAJC6, DNASE1L1, DNM1, DNMBP, DNMT3A, DOC2A, DOCK10, DOCK4, DOCK9, DOK1, DOK4, DPY19L1, DPYSL2, DPYSL3, DST, DTNA, DUSP14, DYM, EDEM2, EFHD1, EFNA3, EFNA5, EGFLAM, EGLN3, EHD1, EIF3H, EIF4E3, EIPR1, EMG1, EMILIN2, EML3, ENTPD5, EPCAM, EPS8, EPS8L1, EPS8L2, ERCC1, ERG, ERGIC1, ESRRG, ETV7, EVI5, EXOC7, FADS2, FAM110A, FAM117A, FAM149A, FAM53C, FBF1, FBRSL1, FBXL12, FBXL13, FBXO31, FER1L6, FEZF1, FGD3, FGD4, FGF13, FGF14, FGFRL1, FHOD3, FJX1, FNDC3A, FNTB, FOXL1, FOXP1, FREM2, FRMD4B, FRY, FUZ, FYB1, FYN, FYTTD1, GATA4, GATM, GCA, GDAP1, GIGYF1, GJB7, GLI3, GLIS3, GLYATL1, GNAS, GPC2, GPR137, GPR143, GPR158, GPR176, GPR68, GPRASP3, GPSM3, GRAMD1B, GRAMD2A, GRB10, GRB14, GRB2, GRIN1, GRIN2D, GRK6, GSDMD, GSN, GSTO2, HAUS7, HDAC9, HDGF, HDLBP, HELZ2, HEXB, HEYL, HINT1, HIVEP1, HLA-DMA, HLA-DPA1, HM13, HMGB1, HMGB3, HNF4A, HOMER2, HOXA3, HOXA9, HOXB3, HOXB6, HOXB7, HOXB8, HOXC4, HOXC6, HOXD3, HRH1, HSP90AA1, HSPD1, IARS2, IDH3A, IFI16, IFT140, IFT172, IGF2BP3, IKZF3, IL1B, IMP3, INPP4B, INPP5B, INTS12, IQANK1, IST1, ITGAE, ITGAM, ITGB1, ITGB4, ITGB5, JAK3, JRK, JSRP1, KANK1, KANSL3, KCNAB2, KCNAB3, KCNIP3, KCNJ16, KCNK10, KHNYN, KIF22, KLHL21, KLHL23, KLHL7, KMT5A, LAIR1, LAIR2, LAMA3, LAMB2, LARP1, LCP1, LDLRAD4, LEPR, LGR6, LIAT1, LIFR, LIMA1, LIMD1, LIMK1, LIN28B, LITAF, LMF1, LMNTD2, LMO3, LMO7, LMTK3, LOXL3, LRP11, LRP3, LRRC14, LRRC27, LRRC49, LRRC71, LRRFIP1, LSAMP, LSP1, LTBP1, LTBP3, LTBR, LUZP1, LYST, LZTS3, MACF1, MAMLD1, MAP1A, MAP1B, MAP1LC3A, MAP2K6, MAP3K12, MAP3K6, MAP4K5, MARK4, MATCAP2, MATN2, MATR3, MCF2L, MCMBP, MCTP1, MED12L, MEI1, MELTF, MEST, MET, METTL8, MFSD1, MGA, MIB2, MICAL2, MIER1, MISP, MITF, MLF2, MOK, MRC2, MROH6, MTA3, MTHFD1, MTRR, MTTP, MUC12, MUC3A, MVB12A, MX2, MYH14, MYO15B, MYO18A, MYO19, MYO1D, MYO7A, MYOM3, NAA38, NAV1, NAV2, NBN, NCOA4, NCOA7, NDE1, NDUFV3, NEDD4L, NELFA, NEMP1, NET1, NEXN, NF1, NHSL1, NHSL3, NICOL1, NKIRAS1, NMD3, NME1-NME2, NMT1, NOL3, NOS2, NPAT, NPTX2, NQO2, NR4A1, NR5A2, NRG4, NSMF, NT5C3A, NTMT1, NUB1, NUCLEOLIN, NUMA1, OBSL1, ONECUT2, OSBPL10, OSBPL1A, OTUB1, OXR1, PACSIN3, PAK1, PALLD, PALM2AKAP2, PARP10, PARP16, PCED1B, PCLAF, PCNA, PDE10A, PDE1C, PDE4B, PDE4C, PDE4DIP, PDE6D, PDLIM2, PEAR1, PFKFB3, PFKM, PGP, PHLDB1, PHLDB2, PIK3AP1, PIK3C2G, PITX2, PKD1, PKHD1L1, PKMYT1, PLCB1, PLCB4, PLCXD2, PLD1, PLEC, PLEKHA4, PLEKHA7, PLEKHG5, PLPP3, PMEL, PNKD, PNPLA6, PNPLA8, POC5, PPFIA3, PPFIBP2, PPHLN1, PPIL2, PPP1R12B, PPP1R16A, PPP1R1C, PPP2R5B, PPP2R5C, PRAME, PRCC, PRCP, PRKACB, PRKAR1B, PRKG1, PRKRIP1, PROX1, PRPSAP1, PRR5, PRRX2, PSCA, PSD3, PSMA1, PSTK, PTGDS, PTK2B, PTP4A3, PTPA, PTPN18, PTPN6, PTPRD, PTPRK, PTPRR, PTPRU, PXN, QTGAL, RAB27B, RAB30, RAB3D, RABEP2, RAD54B, RAP1GAP2, RAPGEF1, RAPGEF5, RAPGEFL1, RARA, RASA3, RASAL2, RASGEF1B, RBCK1, RBFOX2, RBM47, RCAN1, RCC1, RERG, RETREG1, RFLNA, RFX1, RFX2, RGMA, RGS12, RGS5, RHBDF1, RHOBTB1, RIMS2, RIPOR1, RIPOR2, RIPPLY3, RNF128, RNF167, RNF215, RNF220, RNF38, RNF40, RPH3AL, RPL27A, RTN4, RUBCN, RUFY1, RUFY3, RUNX1, S100A13, SACS, SASH1, SATB2, SBNO2, SBSPON, SCARB1, SCARF2, SCG5, SCNM1, SDCCAG8, SEC23A, SEMA6C, SERF2, SESN1, SFMBT1, SGK1, SGK3, SGO2, SH2B1, SH3BP2, SH3D19, SH3PXD2A, SHBG, SIL1, SIPA1L2, SIX1, SKAP2, SLC12A9, SLC25A42, SLC35D4, SLC35F2, SLC39A4, SLC3A2, SLC41A2, SLC44A4, SLC45A3, SLC60A1, SLC7A8, SLC8B1, SLCO1B3, SLIT3, SLMAP, SLU7, SMAD4, SMG6, SMIM20, SMOX, SMTN, SNAP47, SNED1, SNU13, SNX8, SOD2, SORBS2, SORBS3, SP140L, SPAG9, SPATA13, SPATS2L, SPESP1, SPG7, SPIDR, SPIRE2, SPON2, SPSB3, SRBD1, SRI, SRSF5, SS18L2, STAP2, STARD10, STARD13, STAT6, STIM1, STK3, STK31, STON2, STRIP1, STX1A, SULF2, SUMF1, SUN2, SUPT5H, SYN2, SYNE1, SYT1, TACC1, TAF1, TBC1D1, TBC1D4, TBC1D5, TCAF1, TCF12, TCF24, TCF3, TCHP, TEAD1, TECR, TFAP2A, TFDP2, TGFBR3, THAP4, THBS3, TJP2, TJP3, TLE2, TLR1, TM4SF20, TMC5, TMCC1, TMCO1, TMEM161A, TMEM64, TMPRSS3, TNS1, TNS3, TOP1MT, TP53BP1, TPD52, TPM4, TPRA1, TRABD2A, TRAPPC9, TRIM31, TRIO, TRMT44, TRPM2, TRPV3, TSC22D3, TSEN2, TSEN54, TSPAN9, TTC38, TTC39A, TUBA1C, TUT1, TXNRD1, TYMS, UACA, UBA1, UBC, UBE2E1, UBXN2A, UNC45A, UNKL, UQCC6, URGCP, USF1, USP39, USP45, VEPH1, VNN1, VPS45, VPS51, VPS72, VSIG10, WBP1L, WDR24, WDR45, WDR72, WDR82, WIZ, XRCC1, XRCC4, YJU2B, ZBED8L, ZBTB20, ZBTB38, ZBTB7C, ZDHHC14, ZFHX3, ZFP64, ZFTA, ZIC2, ZNF148, ZNF213, ZNF329, ZNF385B, ZNF395, ZNF48, ZNF512B, ZNF514, ZNF529, ZNF532, ZNF565, ZNF580, ZNF581, ZNF584, ZNF587B, ZNF783, ZNF790, ZNF821, ZSCAN30, ZSWIM4, ZSWIM5

Column: 13059_2021_2266_MOESM2_ESM.xlsx-Table_S5-Unnamed_1
Genes (1066): AAAS, AAK1, AATF, ABCA2, ABCC3, ABCC4, ABCF1, ABHD2, ABL2, ACACA, ACAP2, ACLY, ACOX1, ACSS2, ACTB, ADAM9, ADAR, ADAT1, ADD1, ADNP, AEBP2, AFAP1, AFF1, AFF4, AGFG1, AGGF1, AHCTF1, AIFM1, AKAP1, AKAP5, AKAP8, AKT1, AKT2, ALG3, ALS2, AMPD2, ANLN, ANXA13, AP2A1, AP3B1, AP3D1, APC, ARAF, ARAP1, ARCN1, ARFGEF1, ARFGEF2, ARRB1, ASAP1, ASAP2, ASF1A, ASF1B, ASH1L, ASH2L, ASPM, ASXL2, ATAD2, ATF2, ATF7IP, ATG9A, ATN1, ATP7A, ATR, ATRIP, ATRX, ATXN2, BACC1, BAG3, BAG6, BAHD1, BAP1, BAZ1A, BAZ1B, BAZ2A, BCAS1, BCL7B, BCL7C, BCL9L, BCOR, BCR, BDP1, BICD2, BIN1, BIRC6, BMI1, BMP2K, BMS1, BNIP2, BPTF, BRAF, BRAP, BRCA1, BRD1, BRD2, BRD4, BRD7, BRD8, BRD9, BRPF1, BRPF3, BRSK2, BRWD1, BTAF1, BUB1, BUB1B, BUD13, C19orf33, C1orf116, C2CD3, C2CD5, CAAP1, CAP1, CAPS2, CASC3, CASP7, CBR1, CBX3, CBX5, CCAR2, CCDC6, CCDC9, CCNE2, CCNK, CCNL1, CCNY, CCP110, CD2AP, CD44, CDC23, CDC26, CDC42BPB, CDC42EP1, CDC42EP4, CDC5L, CDCA2, CDCA3, CDCA5, CDK1, CDK12, CDK13, CDR2L, CDS2, CENPA, CENPC, CENPF, CENPU, CEP55, CEP57, CEP95, CHAF1A, CHAF1B, CHD1, CHD2, CHD3, CHD4, CHD7, CHD8, CHD9, CHERP, CHMP7, CIC, CIRSR, CIZ1, CLCC1, CLIC6, CLINT1, CLIP1, CLIP2, CLK1, CLK4, CLMN, CLN3, CLSPN, CLU, CMTR1, CNN3, CNNM4, COASY, COBL, COG3, COIL, COPA, COPB2, CPSF2, CRK, CRTC1, CRTC2, CSN3, CSNK2B, CSPP1, CSRP1, CSTF2, CTR9, CTSV, CTU2, CUX1, CWC25, DAPK2, DAXX, DBF4, DBNL, DBR1, DCAF6, DCAF8, DCP1A, DCUN1D5, DDB2, DDHD1, DDX10, DDX20, DDX21, DDX24, DDX3X, DDX41, DDX42, DDX46, DDX54, DDX55, DEK, DENR, DFFA, DGCR8, DHCR7, DHX16, DHX34, DHX37, DIDO1, DKC1, DLG5, DMAP1, DNMT1, DOCK5, DOCK7, DOCK9, DOT1L, DPM1, DSG2, DSN1, DTD1, DTL, DTX3L, DUS3L, EAF1, ECT2, EDAR, EDC3, EDC4, EEF1B2, EEF1D, EEF2, EEPD1, EHBP1, EHMT2, EI24, EIF2A, EIF2D, EIF3A, EIF3B, EIF3C, EIF3E, EIF3F, EIF3G, EIF3H, EIF3J, EIF3K, EIF4EBP1, EIF4EBP2, ELAVL1, ELF1, ELF3, ELF4, EMD, EME1, EMSY, ENSA, EP300, EP400, EPB41, EPHA2, EPN1, EPN3, EPPK1, EPS15, EPS8, ERBB2, ERCC4, ERCC5, ERCC6, ESCO2, ESF1, ESRP1, ESYT2, ETV3, ETV6, EVPL, EXPH5, EYA4, EZH2, F11R, FAF1, FANCI, FARP1, FAS, FCHO2, FGD3, FGD4, FLCN, FLII, FLNA, FMNL2, FN1, FNBP1, FNBP4, FNIP1, FOSL2, FOXA1, FOXA2, FOXJ3, FOXK1, FOXK2, FOXP2, FOXP4, FRK, FRYL, FXR1, FXR2, FXYD3, G3BP1, GAB2, GAK, GBF1, GCC2, GCFC2, GFPT1, GIGYF1, GIGYF2, GIT1, GIT2, GLI4, GMIP, GNL1, GPAM, GPAT3, GPHN, GPKOW, GPR39, GPR83, GPRC5A, GRB7, GRHL2, GRIK4, GRK5, GRK6, GSE1, GSK3A, GSTA3, GTF2I, GTSE1, HABP4, HACD3, HADHA, HAUS6, HAUS7, HCFC1, HDAC1, HDAC2, HDAC4, HDAC7, HDAC9, HDGF, HELZ, HERC1, HLA-A, HLTF, HMGA1, HMGN1, HMOX1, HNF1A, HNF1B, HNRNPK, HNRNPM, HNRNPU, HRH1, HSF1, HSPB1, HTT, HUWE1, IBTK, ICE1, ICE2, IGF2R, ILF3, ILKAP, INF2, ING5, INTS10, INTS13, IPO5, IRS1, IRS2, ITGAL, ITPR3, ITPRID2, ITSN2, IVNS1ABP, IWS1, JAG1, JPH1, JPH2, JPT1, JUN, JUNB, JUND, KALRN, KANK1, KANK2, KAT6A, KAT7, KAT8, KCTD1, KDM1A, KDM2A, KDM2B, KDM3B, KDM5B, KDM6A, KHSRP, KIAA1217, KIF1C, KIF23, KIF4A, KIF5B, KIFC1, KIZ, KLC1, KLC2, KLC3, KLC4, KLF12, KLF3, KMT2A, KMT2B, KMT2C, KNOP1, KRI1, KSR1, KTN1, LAD1, LARP1, LARP4, LARP7, LAS1L, LASP1, LATS1, LEMD2, LEMD3, LEO1, LIMA1, LIMD1, LIN37, LIN54, LMNA, LMNB1, LMNB2, LMO7, LMTK2, LPIN3, LRBA, LRCH1, LRWD1, LSR, LUZP1, LYN, MACC1, MACF1, MAF1, MAGI3, MAP1S, MAP3K20, MAP4, MAP7, MAPT, MARF1, MARK2, MARK3, MAST4, MATR3, MBOAT7, MCM10, MCM2, MCM3AP, MCM4, MCM6, MCM7, MCMBP, MCRS1, MDC1, MEAK7, MECOM, MECP2, MED1, MED12, MED19, MED24, MEPCE, MFAP1, MIA3, MIEF1, MIER1, MIER3, MIIP, MINK1, MISP, MLF2, MLH1, MLLT3, MNX1, MOB1A, MOCOS, MON1A, MON1B, MORC2, MPHOSPH10, MPRIP, MPZL1, MRE11, MRGBP, MRTFA, MRTFB, MSH6, MSL1, MTA1, MTCL1, MTDH, MTFR1, MTMR2, MTOR, MTUS1, MTX3, MUS81, MVP, MYC, MYH10, MYH14, MYO9B, MYSM1, NAA10, NAA15, NAB2, NACA, NAF1, NAGK, NASP, NAV3, NBN, NCBP1, NCOA3, NCOA5, NCOR1, NCOR2, NDE1, NDRG1, NDRG3, NECTIN1, NECTIN2, NEDD1, NEK1, NEK9, NELFB, NELFE, NEMF, NEO1, NFIC, NFKB2, NFRKB, NFXL1, NHSL1, NIPBL, NKTR, NMD3, NMT1, NMT2, NOC2L, NOL8, NOLC1, NONO, NOP14, NOP2, NOP56, NOP58, NOS1AP, NPM1, NRBF2, NRBP1, NRCAM, NRDC, NSD1, NSD2, NSD3, NSRP1, NSUN2, NT5C3A, NUCKS1, NUDC, NUFIP2, NUMA1, NUMB, NUP35, NUP50, NUP88, NUP93, NUP98, NUSAP1, OCLN, OFD1, OGFR, OSBP, OSER1, OSTF1, OSTM1, OTUB1, OTUD4, OTUD5, OVOL2, PA2G4, PABPN1, PAGR1, PAK1, PAK2, PAK4, PALLD, PALM2AKAP2, PALM3, PARD3, PARN, PARP12, PARVA, PATJ, PATL1, PAXX, PBRM1, PBX2, PCBP1, PCBP2, PCDH1, PCDH7, PCF11, PCIF1, PCM1, PCNP, PDCD5, PDIA6, PDPK1, PDS5A, PDS5B, PDZD8, PEA15, PELP1, PEX14, PEX19, PFDN4, PGAM4, PGK1, PGM3, PHAX, PHC2, PHC3, PHF10, PHF14, PHF2, PHF3, PHF6, PHF8, PHIP, PHRF1, PI4KB, PIAS1, PINX1, PKN1, PKP2, PKP3, PKP4, PLCB3, PLEC, PML, PNISR, POF1B, POGZ, POLR1F, POLR1G, POLR2A, POLR3E, POP1, PPID, PPIG, PPIL4, PPIP5K1, PPIP5K2, PPM1E, PPP1R12A, PPP1R13L, PPP2R5D, PPP4R2, PPP6R1, PPP6R3, PRCC, PRDM2, PRKDC, PRPF3, PRPF31, PRR12, PRR5, PSIP1, PSMD1, PSMD2, PTK2, PTK2B, PTMA, PTPN2, PTPRK, PUM1, PUM2, QSER1, QSOX2, RAB12, RAB8A, RABL6, RAD18, RAD21, RAD50, RAD54L2, RAD9A, RAF1, RAI1, RALY, RAPH1, RASAL2, RBBP6, RBL1, RBM10, RBM12, RBM14, RBM15, RBM17, RBM23, RBM25, RBM26, RBM33, RBM34, RBM39, RBM5, RBM6, RBM7, RBM8A, RBMX, RBP1, RBP2, RCC1, RCOR1, RCOR3, REEP1, REEP3, REEP4, RELL1, REPS1, RER1, RERE, RFC1, RFFL, RGCC, RGPD1, RGS3, RHPN2, RIC8A, RIF1, RIOK1, RIOK2, RIPK2, RLIM, RMDN3, RNF20, RNF4, ROCK2, RPIA, RPP25, RPP38, RPRD2, RPTOR, RRAS2, RRBP1, RREB1, RRP15, RRP1B, RRP8, RSF1, RSRC2, RTKN, RTN3, RTN4, RUNDC1, SAE1, SAFB, SAFB2, SAP30, SASH1, SBNO1, SCAF8, SCEL, SCFD1, SCML2, SCNM1, SCRIB, SDE2, SENP3, SENP6, SENP7, SEPTIN2, SEPTIN5, SEPTIN7, SEPTIN8, SEPTIN9, SET, SETD2, SETD5, SF3A1, SF3B1, SF3B2, SGO1, SGPP1, SGTA, SH3BP1, SH3BP5L, SHB, SIPA1, SKA3, SKIC2, SKP2, SLBP, SLC30A1, SLC46A1, SLK, SLTM, SMAD1, SMAD5, SMC1A, SMC3, SMC4, SMCR8, SMG7, SMTN, SNIP1, SNRK, SNTB1, SNW1, SNX1, SNX17, SNX2, SNX27, SNX29, SON, SOX13, SP1, SP100, SP110, SPAG1, SPAG9, SPECC1, SPECC1L, SPEN, SPICE1, SPTBN1, SRC, SRCAP, SRP72, SRPK1, SRPK2, SRRM1, SRRM2, SRRT, SRSF1, SRSF2, SRSF3, SRSF5, SRSF6, SRSF7, SRSF8, SRSF9, SSH3, SSRP1, STAG1, STAU1, STAU2, STIM2, STK10, STK26, STK3, STMN1, STON2, STRAP, STRBP, STRN3, STRN4, STT3B, STUB1, SUCO, SUDS3, SULT2B1, SUMO1, SUPT5H, SUPT6H, SURF2, SUZ12, SVIL, SYAP1, SYMPK, SYNJ2, SYNRG, SYTL2, SYTL4, SZRD1, TACC2, TACC3, TAF12, TAF2, TAF6, TAF7, TAOK1, TAOK3, TARBP2, TCEA1, TCF20, TERF2, TEX2, TFDP1, TFG, TFPT, TGS1, THOC2, TICRR, TJAP1, TJP2, TJP3, TLE3, TLK1, TLN1, TLN2, TMC4, TMCC1, TMCC3, TMED8, TMEM9, TMF1, TMOD3, TMX1, TMX2, TMX4, TNIK, TNK1, TOE1, TOMM22, TOMM34, TOP1, TOP2A, TOP2B, TOX4, TP53BP2, TPD52L2, TPM3, TPMT, TPR, TPX2, TRA2A, TRA2B, TRIM2, TRIM24, TRIM28, TRIO, TRIP10, TRIP12, TRIT1, TSC2, TSEN34, TTC1, TTC31, TTC7A, TTF1, TUT7, TXLNA, TXNL1, U2AF2, U2SURP, UBA5, UBE2O, UBE3A, UBE4B, UBL7, UBN1, UBQLN2, UBR4, UBR5, UBTF, UBXN7, UCHL3, UCKL1, UFD1, UHRF2, UIMC1, UNG, UPF1, UPF2, USP9X, UTP18, UTP20, VAMP3, VASP, VDAC1, VDAC2, VIPAS39, VPS51, VRK3, VTI1B, WAC, WAPL, WASF2, WDHD1, WDR20, WDR26, WDR3, WDR33, WDR43, WDR44, WDR59, WDR62, WDR70, WDR75, WDR77, WEE1, WHRN, WIPI2, WNK1, WRN, WWC1, XPC, XPO4, XPO6, XPR1, XRCC1, XRN2, YAP1, YRDC, YWHAE, ZC3H3, ZC3H4, ZC3HC1, ZCRB1, ZFP91, ZFR, ZFYVE19, ZHX1, ZMYM3, ZMYM4, ZNF10, ZNRF2, ZUP1, ZYX, ZZEF1

Column: 13059_2021_2266_MOESM2_ESM.xlsx-Table_S7-Target
Genes (7): CCNE1, CDKN1A, CIT, HNF4A, MTA3, MYB, ZFHX3
